Source: Rummagene, which extracts columns of genes from supplementary tables. Genes are given as human symbols even where the study used another organism, and not in the table's order.

Genes (6): CASP8, FGFR2, TOX3, RAD51B, MAP3K1, LSP1
Column: v1.xml-Table_3-Gene

Paper: PMC2921181
